Paper: PMC9908960
Source: Rummagene, which extracts columns of genes from supplementary tables. Genes are given as human symbols even where the study used another organism, and not in the table's order.

Column: Table1.DOCX-2-Genes
Caption: Click here for additional data file
Genes (23): ALKBH5, FMR1, FTO, HNRNPA2B1, HNRNPC, IGFBP1, IGFBP2, IGFBP3, LRPPRC, METTL14, METTL16, METTL3, RBM15, RBM15B, RBMX, VIRMA, WTAP, YTHDC1, YTHDC2, YTHDF1, YTHDF2, YTHDF3, ZC3H13

Column: Table1.DOCX-3-Genes
Caption: Click here for additional data file
Genes (6): FTO, HNRNPC, IGFBP1, IGFBP2, METTL3, RBM15

Column: Table1.DOCX-4-Genes
Caption: Click here for additional data file
Genes (19): AKT1, CHUK, CYLD, CYSLTR1, IL17RD, IL6ST, IREB2, KRAS, PIK3R1, PIK3R2, PSMB8, PSMC6, PSMD4, PTPN11, RABEP1, TANK, TFRC, TNFRSF1A, TXK

Column: Table1.DOCX-4-Genes_1
Caption: Click here for additional data file
Genes (19): ACVR1B, AP3B1, CANX, CETP, CMTM6, CREB1, DAXX, ERAP2, FYN, ICAM2, ICOS, IFITM1, IKBKE, IL12RB1, ISG20L2, JAK2, NFAT5, PSMD6, SEMA4B

Column: Table1.DOCX-4-Genes_2
Caption: Click here for additional data file
Genes (19): BMPR2, CD1A, CYBB, GMFG, MANF, NLRX1, NOD1, PML, PSMD1, PSMD5, PTGER4, RORA, SEM1, STAT1, TAP1, TAP2, TK2, TNFRSF14, ZC3HAV1

Column: Table1.DOCX-5-Blue
Caption: Click here for additional data file
Genes (336): AASDH, AASDHPPT, ACOX3, ACSL3, AGAP6, AGPAT4, AIM2, AKAP7, ALDH5A1, ANKHD1, ANKRA2, ANKRD17, ANKRD50, AP1G1, AP1G2, AP3M1, AP4E1, AP5M1, APPL2, ARB2A, ARFIP1, ARID1B, ARID5B, ARK2N, ARL1, ARPP19, ASF1A, ATF7IP2, ATL2, ATP11B, ATP6V1C1, BBS2, BCAP29, BCL11B, BCL2, BKGD, BLCAP, BMS1, BNIP3, BRD10, BRIX1, BTBD6, BTBD7, CANX, CAPN3, CARD8, CASP8AP2, CBR4, CCDC90B, CD58, CDC16, CDC50A, CDK2AP2, CDKN2AIP, CENATAC, CEP135, CETN3, CHM, CKAP5, CLASP1, CLASP2, CLIP4, CLK4, CMSS1, CNOT6L, COG6, COMMD10, CPEB3, CRYZL1, CSPP1, CST9, CTNNBL1, CUL4B, CYP4V2, DAAM1, DCTN6, DCUN1D4, DDX10, DENND11, DMXL2, DNAH1, DNAJC13, DNAJC24, DNM1L, DYNC1LI2, EAF2, EHBP1, EIF3G, EIF3J, EIF4E, EPC1, ERO1A, ERP27, ETFDH, ETS1, EVI5, EXOC6, FAM133B, FAM217B, FBXO33, FBXO5, FNBP4, FNIP1, FOXJ3, FSAF1, FXR1, GABPA, GALC, GAS2L1, GCNT1, GFRA2, GLCE, GLMN, GMCL1, GNAQ, GOLM2, GORAB, GRPEL2, GRSF1, HAPSTR1, HELQ, HERC1, HIVEP1, HYCC2, IARS1, ICOS, IFT25, ING3, INSIG2, IQCB1, IRAG1, IRAK4, IREB2, ITPR1, KDELR1, KLHL12, KLHL20, KLHL3, KRAS, KRIT1, LEMD3, LEO1, LIPT1, LNPK, LRATD2, LRPPRC, LRRC8B, LYRM2, MAPK6, MAPK9, MARCHF6, MCCC1, MDFIC, MED23, MED26, MED8, METTL25, METTL3, MEX3D, MFF, MIS12, MMUT, MORC3, MOSPD2, MPHOSPH8, MRPS34, MSANTD4, MTAP, MTM1, MYNN, MYO9A, NAPB, NDFIP1, NDUFAF7, NEK7, NEMP1, NET1, NFU1, NHLRC2, NHLRC3, NIPSNAP2, NOAZFP, NUP133, NUP160, OARD1, OPTN, ORC2, OSBPL3, OSBPL9, OTUD4, PABIR1, PABIR2, PAN2, PATL1, PCGF6, PDCD6IP, PDE3B, PDE4D, PEX1, PHF11, PHF14, PI4K2B, PIM3, PLAA, PML, POC5, PRKAA1, PRMT3, PRMT7, PRPF38B, PRUNE2, PSIP1, PSMD1, PSTPIP1, PTPN2, PTPN22, PTPRE, R3HCC1, RAB27A, RAB3IP, RAD23B, RADX, RB1, RBBP9, RBM33, RBM5, RNF168, RNF38, RPAP2, RPE, RPRD1A, RTCA, SC5D, SCAPER, SCARB2, SEC23IP, SECISBP2, SELENOT, SEM1, SFR1, SIRT1, SLBP, SLC11A2, SLC25A24, SLC35B3, SLC36A4, SLFN5, SNX1, SNX4, SPAST, SPEN, SPTY2D1, ST8SIA4, STAG1, STAT1, STAU2, STK3, STX16, STX2, STXBP5, SUPT16H, SWAP70, SWI5, SYPL1, TAF4, TAP2, TASOR, TBCK, TCF12, TFAM, TFB2M, THAP1, TLK1, TLR10, TMEM164, TRIB2, TRIM44, TRMT1L, TSC22D2, TSPYL2, TTC19, TTF1, TULP4, TWSG1, TXLNG, UBE2K, UBR3, UBR5, UCK1, UGGT1, USP14, USP24, UTP23, VAMP1, VEZF1, VPS41, VPS45, VTA1, WASL, WDR19, WDR36, WDR7, WIPF2, WRAP53, WRN, XPOT, YIPF6, YME1L1, YOD1, YTHDF3, ZBTB21, ZBTB24, ZFAND6, ZFX, ZMYM4, ZNF17, ZNF189, ZNF224, ZNF260, ZNF30, ZNF337, ZNF439, ZNF512, ZNF518B, ZNF529, ZNF548, ZNF615, ZNF700, ZNF75D, ZNF816, ZNHIT6, ZSCAN16, ZSWIM6, ZUP1, ZWILCH, ZZZ3

Column: Table1.DOCX-5-Brown
Caption: Click here for additional data file
Genes (224): AASDHPPT, ACAP2, AHCTF1, AK3, AKTIP, ALDH5A1, ANGEL2, ANKRD17, ANKRD50, AP1S2, AP3B1, ARFGEF1, ARHGEF6, ASAP1, ASNSD1, ATG4C, ATOSA, ATP6V1C1, ATP8B4, ATXN3, BAZ2B, BCL11A, BIVM, BMPR2, BNIP3L, CAPN1, CASP8AP2, CCNC, CCNT2, CCSER2, CDC14A, CDC50A, CDK19, CEP44, CEP63, CHUK, CILK1, CMTM6, CNOT6, CNTRL, CRBN, CUL2, CWF19L2, CYLD, CYSLTR1, DAP, DARS1, DCPH1, DCUN1D1, DCUN1D4, DDX18, DDX46, DDX60, DENND1B, DHX40, DNAJC24, DNAJC27, EBAG9, EFR3A, EIF4G3, ENSA, ENTREP3, EPM2AIP1, EPS15, EXOC1, FAR1, FBXO11, FBXO3, FBXW7, FRYL, FUBP3, GATD3, GGNBP2, GNAI2, GNL3, GNPDA2, GSKIP, H2AJ, HECTD1, HIBCH, HNRNPDL, HNRNPR, HSP90B1, HSPA14, IBTK, IL6ST, INO80D, ISG20L2, ITCH, JAK2, KLF9, LARP7, LBHD1, LCOR, LRBA, LSM14A, LTN1, MAP3K20, MMADHC, MRPL53, MRPS31, MTERF3, MTMR9, MTX3, N4BP2L2, NCOA7, NDUFB4, NFAT5, NIPBL, NPHP3, NRIP1, NUCKS1, NUS1, OPA1, OXR1, PCM1, PCMTD2, PCNX4, PDK3, PELI1, PHACTR2, PHF20L1, PHF3, PIGA, PIGB, PNISR, PON2, PPP2R1A, PPP4R3A, PPP6R3, PPWD1, PRKAR1A, PRRC2C, PSMC6, PTBP3, PUM2, PUM3, PYHIN1, RAB22A, RAB27B, RAB3GAP1, RAB5C, RABEP1, RALA, RASA1, RBL2, RBM42, RBM43, RBMS1, RCOR3, REV1, RIOK2, RNF19A, RNMT, RORA, RPF2, RRP15, RWDD4, SAMD3, SAMSN1, SCAMP1, SEC24B, SENP6, SEPTIN2, SERBP1, SESTD1, SETD2, SKP2, SLC25A24, SLC35A3, SLF2, SLK, SMAD5, SMC3, SMC6, SNRPC, SOCS4, SPOCD1, SPTY2D1, SUCLA2, SYF2, TACC1, TAF2, TBC1D4, TDG, THUMPD2, TIA1, TIMM17B, TMEM164, TMEM167B, TMF1, TMX3, TPR, TRIM38, TRMT11, TRMT13, TTC13, TUG1, U2SURP, UBAC2, UBE2J1, UBE2M, USP15, USP34, USP8, UTP14C, VCPKMT, VPS8, WASHC5, WWP1, XPO4, XRN1, YIF1A, ZBTB20, ZC3H7A, ZC3HAV1, ZCCHC8, ZDHHC17, ZFAND1, ZNF25, ZNF654, ZNF800, ZSCAN16, ZYG11B

Column: Table1.DOCX-5-Grey
Caption: Click here for additional data file
Genes (35): ALYREF, ARF1, ARFGEF1, ATOSA, BEGAIN, C8orf34, CDKN1A, CLDND1, COG2, CUL1, CWF19L2, CYSLTR1, CYTIP, DCUN1D1, DENND1B, DNAJC27, ENTREP3, EPM2AIP1, FRG1, GPS2, HNRNPDL, LAMP1, MAP3K20, MMADHC, MOB3C, PHACTR2, RAB3GAP1, SNU13, TATDN1, THUMPD2, TIMM17B, TIMP1, TMEM167B, VCPKMT, ZDHHC17

Column: Table1.DOCX-5-Turquoise
Caption: Click here for additional data file
Genes (457): AAR2, ABHD12, ABHD14B, ABHD4, ACAT2, ACOT2, ACP4, ACVR1B, ADAM10, ADCK2, ADORA2A, AGFG2, AIP, AKR1A1, AKT1, ALDOC, ALKBH4, ANKRD13A, ANKRD39, AP2S1, AP5S1, APBA3, APRT, ARHGAP30, ARPC1A, ARSG, ASMTL, ATG101, ATG14, ATP1B3, ATP2B1, ATP5MG, ATP6AP2, ATP6V1E1, ATP6V1G1, B3GAT3, BAD, BANF1, BANP, BASP1, BATF3, BAX, BCAS4, BCL2L13, BICRA, BRF2, BRMS1, BRPF1, BTD, BTG1, BTN2A1, BUD23, C1orf216, C1orf50, CALM2, CALN1, CASP9, CASZ1, CAVIN2, CCDC12, CCDC28B, CCDC32, CCNI, CD1A, CD82, CDC42EP4, CDV3, CENPX, CETP, CFLAR, CHCHD5, CHD4, CHMP4B, CHST14, CHTF8, CIB4, CIRSR, CKS1B, CLIP2, CLPTM1, CLPTM1L, COLGALT1, COMT, COPG1, COX10, COX15, COX4I1, COXFA4, CRAT, CS, CYB561A3, CYBB, CYCS, CYFIP1, CYP1B1, CYTH4, CZIB, DAXX, DCTN3, DCTPP1, DECR1, DGCR6, DHPS, DMAC2, DNAJA2, DNAJC5, DNAJC7, DNAJC8, DNASE2, DOLK, DPCD, DPM2, DPM3, DPP7, DTX2, DYNLL2, ECH1, EDC4, EEF1B2, EEF1E1, EIF2D, EIF3B, EIF4EBP2, EIF4H, ELAC2, ELF4, ELOA, ELP5, EMG1, ETFA, EVI5L, EZR, FAM120A, FAM170B, FAM174C, FAM177A1, FAM50A, FAM50B, FAM53C, FBXL15, FBXL20, FDX2, FEM1A, FEN1, FLCN, FLOT2, FLYWCH2, FOXN3, FYN, FZD7, GABARAPL2, GALM, GBA1, GDI2, GET4, GIMAP7, GLIPR2, GLOD4, GMDS, GMFG, GMPPA, GMPR2, GNGT2, GNPDA1, GNPTG, GOLPH3, GOLT1B, GPR132, GPR137, GSS, GTF2E2, HACL2, HAUS7, HDGFL2, HECTD3, HHAT, HK1, HMGN4, HNRNPAB, HSBP1, HYAL2, ICAM2, ICAM3, IDS, IFITM1, IKBKE, IL12RB1, IMMT, IMP4, IMPA1, INKA1, INTS5, JADE1, JADE2, JMJD4, JMJD8, JTB, KARS1, KHDRBS1, KIAA0513, KLHL21, KLHL42, KRCC1, L3MBTL2, LAP3, LASP1, LDAF1, LDHB, LEPROTL1, LETM1, LMNB2, LRP3, LRRC28, LRRC8A, LRWD1, MADD, MANF, MAP3K3, MAP3K6, MAPK13, MAT2B, MCRS1, MCUB, MED20, MED24, METTL13, MFSD1, MIEF1, MINDY1, MORF4L1, MOSPD3, MPDU1, MPND, MRGBP, MRPL11, MRPL12, MRPL14, MRPL20, MRPL28, MRPS11, MRPS18A, MRPS21, MRPS27, MRTFA, MRTO4, MTF2, MTIF3, MUSK, NAIF1, NDST2, NDUFA11, NDUFS7, NECAP2, NELFB, NELFE, NEXN, NINJ2, NLRX1, NOD1, NOL12, NOTCH1, NRM, NT5C, NUAK2, NUBP1, NUBP2, NUCB1, NUCLEOLIN, NUDCD3, NUP85, NUP93, OGFOD3, OSBPL5, PAFAH1B3, PAQR4, PAQR7, PDCD2, PDRG1, PEBP1, PECR, PEMT, PFDN1, PGAM5, PHAX, PIK3R2, PINX1, PLEKHM2, POLD2, POLDIP2, POLG2, POLR2D, POP7, PPIE, PPP1CA, PPP1R14B, PRCC, PRKAG1, PRXL2A, PSD4, PSMB6, PSMB8, PSMD4, PSMD5, PSMD6, PSMF1, PSPH, PTGER4, PTGIR, PTPN9, PUF60, PXMP2, PXMP4, RAB33A, RAB40C, RAB5A, RAE1, RBX1, RCC1L, REPIN1, RHBDD1, RHBDD2, RHBDF2, RIPOR1, RNF4, RNF7, RNH1, RPA1, RPL23, RPL29, RPN1, RPUSD2, RSRC2, RTF2, RUVBL1, SAMM50, SBF1, SCAMP2, SEC61B, SELENOF, SEMA4B, SET, SH2B2, SH3BP5L, SH3KBP1, SHOC2, SHPK, SIGIRR, SIK3, SLC25A1, SLC25A3, SLC25A38, SLC25A42, SLC2A8, SLC35D2, SLC35F6, SLC39A1, SLC41A3, SLC50A1, SLC66A3, SLC9A1, SLFN11, SMIM5, SNAPC2, SNRNP27, SNRNP40, SNRPB, SNRPD2, SNUPN, SNX8, SP2, SPHK1, SPHK2, SPRYD3, SPTLC1, SRF, SRP72, SSBP1, SSBP2, SSU72, ST3GAL2, STIP1, STK24, STX10, TAB1, TAF6, TAF7, TANGO2, TAP1, TBC1D13, TBL3, TESK1, TEX261, TFPT, THAP4, THOC5, THOC6, TIMM9, TINF2, TK2, TMCO6, TMEM187, TMEM203, TMEM205, TMEM40, TMEM9, TNFRSF14, TOMM40, TRPV2, TSLIG3A, TSPAN17, TSPO, TTC9C, TTYH2, TUBG1, TWF2, TYSND1, UBB, UBE2E1, UBE2F, UBE2S, UBN1, UBQLN2, UBTD1, UBXN8, UCK2, UFM1, UNC45A, UQCR10, UQCRB, UQCRC2, UROS, USP39, USP48, VAC14, VAMP8, VIPAS39, VPS29, VPS51, VPS72, WDR45, WDR45B, WDR46, WFS1, WHR1, WNK1, WSB1, XPO7, YWHAB, ZDHHC24, ZFAND3, ZFP36L2, ZMAT5, ZMYND19, ZNF282, ZNF34, ZNF710, ZNHIT3

Column: Table1.DOCX-5-Yellow
Caption: Click here for additional data file
Genes (166): ABHD14B, ADORA2A, AGL, ANKRD39, APAF1, ARGLU1, ARL14EP, ASXL2, BBX, BCKDHA, BIRC2, BLZF1, C2CD5, CATSPER2, CCBE1, CCDC124, CCDC28B, CDC40, CDC42EP4, CEP350, CERT1, CHD1, CMPK1, CMTR2, COA3, CPNE3, CREB1, CSGALNACT2, CYB5R4, DDX21, DDX3X, DENND4C, DESI2, DHX29, DHX36, DOCK10, DOCK11, EIF3A, EIF4A3, EIF4EBP2, EML4, ERAP2, EXO5, EXOSC8, FAM117B, FAM13B, FAM170B, FAM174C, FAM89B, FEM1C, FHIP2A, FKBP14, FLYWCH2, FOXN2, FYB1, GCA, GGPS1, GNA13, GNAI3, GPR65, GRIPAP1, GTF2F2, HMGCS1, HNRNPH1, HNRNPH3, HTR2A, IL17RD, IVNS1ABP, JKAMP, KIDINS220, KLRF1, L3MBTL2, LAMTOR3, LDAF1, LEPROTL1, LRRFIP1, LTV1, MAGT1, MAP3K7, METAP2, METTL13, MICU2, MIS18BP1, MORF4L1, MRPS18A, NAE1, NAP1L1, NBPF11, NFE2L2, NGLY1, NOL11, NUDT21, NUP107, PAFAH1B1, PAFAH1B3, PAG1, PAPOLA, PCMTD1, PHIP, PIK3R1, PNN, PNRC2, PPA2, PPP1CB, PPP1R14B, PSMA3, PSME4, PTPN11, RAB8B, RFC1, RPS6KA5, RRAS, SELENOF, SERINC1, SETDB2, SHKBP1, SKIC3, SLC25A38, SLC30A7, SLC61A1, SNRNP27, SNRNP40, SNRPA1, SNX10, SNX14, SP3, SRBD1, SRSF2, SSR1, ST3GAL2, STAG2, STK26, STYX, SYNCRIP, TANK, TFRC, THOC7, THUMPD1, TM2D1, TMEM187, TNFRSF1A, TOMM70, TRA2B, TTC3, TXK, UBE2Q2, UBE4A, UGP2, UPF2, URI1, USO1, USP9X, VAMP7, VBP1, VPS26A, WDFY1, XPO1, YRDC, ZBTB33, ZDHHC24, ZMYND19, ZNF302, ZNF559, ZNF581, ZNF770, ZRANB2
